Paper: PMC5259947
Source: Rummagene, which extracts columns of genes from supplementary tables. Genes are given as human symbols even where the study used another organism, and not in the table's order.

Column: 13045_2017_400_MOESM1_ESM.docx-0-Primer_name
Genes (9): CCNE1 GAPDH CCND2 CDK4 DOT1L CDK2 CCND3 CCND1 CDK6
